Paper: PMC9253478
Gene lists read by software from the paper's tables and supplementary files (Rummagene). Names were converted to human gene symbols, whatever the organism studied; row order is not kept.

Column: main.nxml--Targets
Caption: RFX8HHIPSYTL5CD180AKT2PRRG4PCDHB9RPLP0
Genes (8): AKT2, CD180, HHIP, PCDHB9, PRRG4, RFX8, RPLP0, SYTL5
